Paper: PMC11755476
Gene lists read by software from the paper's tables and supplementary files (Rummagene). Names were converted to human gene symbols, whatever the organism studied; row order is not kept.

Column: jox-15-00009.nxml-Table_4-Ubiquitin_Ligases
Genes (9): TRAF6, PDZRN3, NEDD4, MIB1, TRIM13, MID1, LZTR1, ITCH, NEDD4L
